Source: Rummagene, which extracts columns of genes from supplementary tables. Genes are given as human symbols even where the study used another organism, and not in the table's order.

Genes (8): HDAC5, HDAC1, SIRT1, HDAC2, SIRT3, HDAC11, HDAC4, HDAC3
Column: CNS-30-e14745.nxml-TABLE_1-Type

Genes (8): YY1, NEDD4, RGS10, HMGB1, PPIF, SOX10, GAD2, STAT1
Column: CNS-30-e14745.nxml-TABLE_1-Interacting_partner

Paper: PMC11077000
